Paper: PMC12605772
Gene lists read by software from the paper's tables and supplementary files (Rummagene). Names were converted to human gene symbols, whatever the organism studied; row order is not kept.

Column: HIS-87-842.nxml-Table_1-RNA_seq_data_bc_GenExMiner_n_4_421; HIS-87-842.nxml-Table_2-Biomarker_protein; HIS-87-842-s001.docx-1-Antibody; HIS-87-842-s001.docx-2-Gene_symbol
Genes (20): AGR2 AGTR1 AR BCL2 BEX1 ERBB4 FOXA1 GATA3 GFRA1 GLS2 GREB1 IGF1R PBX1 PDZK1 SLC39A6 SLC7A8 SSTR2 ST8SIA6 TFF1 TFF3
